Paper: PMC9593014
Gene lists read by software from the paper's tables and supplementary files (Rummagene). Names were converted to human gene symbols, whatever the organism studied; row order is not kept.

Column: cjh-43-08-686.nxml--基因
Caption: 2. RDW升高与基因突变种类分析：在240例MDS患者中，68例患者进行14种MDS相关基因突变检测，中位突变1（0～8）个，40例（58.82％）患者中检测到至少1个基因突变。ASXL1基因突变频率最高，占19.12％；未检出IDH1基因突变。RDW较低组和RDW较高组各基因突变率差异均无统计学意义（P值均<0.05）（**表2**  68例骨髓增生异常综合征（MDS）患者不同红细胞分布宽度（RDW）分组中14种基因突变率比较SF3B1P53TET2RUNX1ASXL1DNMT3ANRASIDH1EZH2CBLSRSF2IDH2ETV6
Genes (13): SRSF2, CBL, ASXL1, RUNX1, TP53, SF3B1, DNMT3A, EZH2, IDH1, TET2, IDH2, ETV6, NRAS
